Paper: PMC7017630 (part 7 of 13)
Source: Rummagene, which extracts columns of genes from supplementary tables. Genes are given as human symbols even where the study used another organism, and not in the table's order.

Column: 12915_2020_743_MOESM12_ESM.xlsx-Chicken_Ileum_3_ConvHP-quail_ortholog
Caption: in quail, we examined pathway and GO term enrichment of DEGs (see Additional file **12**)  List of differentially expressed genes, FDR < 0.05 and fold change > 1.6 in infection study
Genes (38): ASS1 B4GALNT4 BATF3 BCO1 CD7 CEBPD CLDN1 DHX58 DUSP15 ETV7 FAM3B FGF19 GADD45G GCH1 HPSE IGF2BP3 IL10RB KLHL10 LIPI LY96 MINDY3 MITD1 MSC PPM1J RASD1 RGS1 RNF19B RP9 SLBP SLC2A6 SOCS1 SOCS3 ST3GAL4 THSD7A TMC3 TMPRSS7 TNFRSF6B XKR9

Column: 12915_2020_743_MOESM12_ESM.xlsx-Chicken_Ileum_3_ConvHP-duck_ortholog
Caption: in quail, we examined pathway and GO term enrichment of DEGs (see Additional file **12**)  List of differentially expressed genes, FDR < 0.05 and fold change > 1.6 in infection study
Genes (36): ASS1 B4GALNT4 BATF3 BCO1 CD274 CD7 CLDN1 DHX58 FAM149A FAM3B FGF19 GCH1 HPSE IGF2BP3 IL10RB KLHL10 LIPI LY96 LYNX1 MINDY3 MITD1 PLAC8 PPM1J RASD1 RGS1 RNF19B RP9 SLBP SOCS1 SOCS3 ST3GAL4 THSD7A TMC3 TMPRSS7 TNFRSF6B XKR9

Column: 12915_2020_743_MOESM12_ESM.xlsx-Chicken_Ileum_3_LPvHP-gene
Caption: in quail, we examined pathway and GO term enrichment of DEGs (see Additional file **12**)  List of differentially expressed genes, FDR < 0.05 and fold change > 1.6 in infection study
Genes (192): AADACL2 AASS ABCA13 ABCA8 ABCA9 ABCG8 ACTC1 ADAMTS1 ADM ALB ANGPT1 APOA4 ARID5A ASS1 AZIN2 B3GNT4 B4GALNT4 BAMBI BATF3 BCO1 BPI BTN1A1 C1R C1S CASR CCDC170 CCDC82 CCL4 CD274 CEBPD CHAC1 CHRD CHST14 CLCN2 CLDN1 CNNM2 CNTN1 COL9A3 CPED1 CSF2RB CXCR4 CYP4B1 CYYR1 DDIT4 DERA DHX58 DIO2 DLL1 DLL4 EAF2 EDNRB EPSTI1 ETV4 ETV7 EZH2 FAAH2 FABP4 FADS2 FAM149A FAM3B FGF19 FLNA FLVCR1 FRMD3 FST FUT5 FZD8 GATA5 GCH1 GCNT3 GFPT2 GGT5 GKAP1 GRHPR GRP GSTA3 GZMA HPSE HTRA3 IGF2BP3 IKBKE IL18 IL18BP IL18R1 IL33R INF2 IRF9 ISOC1 KATNB1 KAZN KIAA1143 KIF5C KLF15 KLHL10 LHFPL5 LIPI LPIN1 LRRC32 LTBP2 LY96 LYG2 MAFF MAOB MAPK12 MARCO MASP1 MCAM METTL4 MID1 MINDY3 MITD1 MLN MPP1 MRPL30 MSC MT4 N4BP2L1 NCOA7 NEK3 NT5C2 OASL OLFML1 OSGIN1 PADI3 PAQR5 PATL2 PDCD1LG2 PGGHG PIGA PKD2 PLCD3 PMAIP1 PNPO PPL PPM1J PROM1 PSD3 PTPRR PWP2 RAB11FIP4 RASD1 RBM43 RFLNA RHOV RNF19B RP9 SACK1B SAMD9L SEMA3C SERPINB2 SERPING1 SLBP SLC20A1 SLC26A4 SLC2A6 SLC2A9 SLC4A10 SLC51B SLC5A8 SLC6A20 SLC9A3 SLCO4C1 SLN SMAD1 SNX10 SOCS1 SOCS3 ST3GAL4 STC2 STEAP3 STIL TGM4 THEMIS2 THSD7A TMC3 TMEM86A TMPRSS7 TNFAIP2 TNFRSF11B TNFRSF25 TNFRSF6B TNFSF13B TNFSF15 TNS2 TOX3 UBE2L6 VCAM1 VCAN WDFY2 XKR9 ZBTB16 ZP1

Column: 12915_2020_743_MOESM12_ESM.xlsx-Chicken_Ileum_3_LPvHP-quail_ortholog
Caption: in quail, we examined pathway and GO term enrichment of DEGs (see Additional file **12**)  List of differentially expressed genes, FDR < 0.05 and fold change > 1.6 in infection study
Genes (171): AADAC AASS ABCA13 ABCG8 ACTC1 ADAMTS1 ADM ALB ANGPT1 APOA4 ARHGEF28 ARID5A ASS1 AZIN2 B3GNT4 B4GALNT4 BAMBI BATF3 BCO1 BPI C1R C1S CASR CCDC170 CCDC82 CD7 CEBPD CFAP74 CHAC1 CHRD CHST14 CLCN2 CLDN1 CNNM2 CNTN1 COL9A3 CPED1 CXCR4 CYYR1 DDIT4 DERA DHX58 DIO2 DLL1 DLL4 DUSP15 EAF2 EDNRB EPSTI1 ETV4 ETV7 EZH2 FAAH2 FADS2 FAM3B FGF19 FLVCR1 FRMD3 FST FZD8 GADD45B GATA5 GCH1 GCNT3 GFPT2 GGT5 GKAP1 GRHPR GRP HPSE HSPB9 HTRA3 IGF2BP3 IKBKE IL18 IL18BP IL18R1 IL33R ISOC1 ITGB3 KATNB1 KAZN KIAA1143 KLF15 KLHL10 LHFPL5 LIPI LPIN1 LRRC32 LTBP2 LY96 MAFF MAOB MARCO MASP1 MCAM METTL4 MID1 MINDY3 MITD1 MLN MPP1 MSC N4BP2L1 NCOA7 NEK3 NT5C2 OLFML1 OSGIN1 PAQR5 PATL2 PGGHG PIGA PKD2 PLCD3 PMAIP1 PPL PPM1J PROM1 PSD3 PTPRR PWP2 RAB11FIP4 RASD1 RBM43 RHOV RNF19B RP9 SACK1B SEMA3C SERPING1 SLBP SLC20A1 SLC26A4 SLC2A6 SLC2A9 SLC4A10 SLC51B SLC5A8 SLC6A20 SLC9A3 SLCO4C1 SLN SMAD1 SNX10 SOCS1 SOCS3 ST3GAL4 STC2 STEAP3 STIL TGM4 THEMIS2 THSD7A TMC3 TMEM86A TMPRSS7 TNFAIP2 TNFRSF11B TNFRSF25 TNFRSF6B TNFSF13B TNFSF15 TNS2 TOX3 VCAM1 VCAN WDFY2 XKR9 ZBTB16 ZP1

Column: 12915_2020_743_MOESM12_ESM.xlsx-Chicken_Ileum_3_LPvHP-duck_ortholog
Caption: in quail, we examined pathway and GO term enrichment of DEGs (see Additional file **12**)  List of differentially expressed genes, FDR < 0.05 and fold change > 1.6 in infection study
Genes (161): AADAC AASS ABCG8 ACTC1 ADAMTS1 ADM ALB ANGPT1 APOA4 ARHGEF28 ASS1 AZIN2 B3GNT4 B4GALNT4 BAMBI BATF3 BCO1 C1R C1S CASR CCDC170 CCDC82 CD274 CD7 CFAP74 CHAC1 CHRD CHST14 CLCN2 CLDN1 CNTN1 COL9A3 CPED1 CXCR4 CYYR1 DDIT4 DERA DHX58 DIO2 DLL1 DLL4 EAF2 EDNRB EPSTI1 ETV4 EZH2 FAAH2 FADS2 FAM149A FAM3B FGF19 FLVCR1 FRMD3 FST FZD8 GADD45B GATA5 GCH1 GCNT3 GFPT2 GGT5 GKAP1 GRHPR GRP HPSE HTRA3 IGF2BP3 IKBKE IL18 IL18R1 IL33R ISOC1 ITGB3 KATNB1 KAZN KIAA1143 KIF5C KLF15 KLHL10 LIPI LPIN1 LRRC32 LTBP2 LY6D LY96 LYNX1 MAPK12 MARCO MCAM METTL4 MID1 MINDY3 MITD1 MLN MPP1 N4BP2L1 NCOA7 NEK3 NT5C2 OLFML1 OSGIN1 PAQR5 PATL2 PDCD1LG2 PGGHG PIGA PKD2 PLAC8 PLCD3 PMAIP1 PPL PPM1J PROM1 PSD3 PTPRR PWP2 RAB11FIP4 RASD1 RBM43 RHOV RNF19B RP9 SACK1B SEMA3C SLBP SLC20A1 SLC26A4 SLC2A9 SLC4A10 SLC51B SLC5A8 SLC6A20 SLC9A3 SLCO4C1 SLN SMAD1 SNX10 SOCS1 SOCS3 ST3GAL4 STC2 STEAP3 STIL TGM4 THEMIS2 THSD7A TMC3 TMEM86A TMPRSS7 TNFAIP2 TNFRSF11B TNFRSF25 TNFRSF6B TNFSF13B TNFSF15 TOX3 VCAM1 VCAN WDFY2 XKR9 ZBTB16

Column: 12915_2020_743_MOESM12_ESM.xlsx-Chicken_Lung_1_ConvLP-gene
Caption: in quail, we examined pathway and GO term enrichment of DEGs (see Additional file **12**)  List of differentially expressed genes, FDR < 0.05 and fold change > 1.6 in infection study
Genes (166): A2M A4GALT ACE ADCY2 ADGRF5 ADGRL4 ADH1C AGR2 ALB ALDOB APOA1 APOH AQP9 ATAD5 BHMT C1R C1S C2 C3 C5 CAV1 CCL19 CCL4 CD36 CHAC1 CMPK2 CMTR1 COCH COL8A1 CPB2 CRISPLD1 CYP3A7 CYP7A1 DDX60 DHX58 DIO2 DLL4 DNAJA4 DNAJB1 DPYS EGLN3 EIF2AK2 ELOVL6 EPSTI1 ETV7 FADS1 FADS6 FAM149A FAT4 FBP1 FBXL12 FGA FGB FTCD G0S2 GAMT GGT7 GLDC H4C4 HAAO HAO1 HEXIM1 HMGN1 HPS5 HPX HTR3A IFI6 IFIH1 IFIT5 IFNGR1 IGLL1 IL13RA2 ITIH2 JCHAIN JMJD6 KDR LEAP2 MARCO MASP2 MAT1A MBL2 MC5R MGAM MGLL MMP7 MOV10 MTTP MX1 NANP NARS1 NFIL3 NME4 NOS1 NPR3 NPTX2 NT5C3B OASL OLFML1 ORM1 OTUD1 P2RX7 PARP12 PATL2 PCK2 PDK4 PHF11 PHGDH PLAT PRPS2 PSPH PTCHD1 QPRT RAB3C RASGEF1A RFESD RGS9BP RSAD2 SAMD9L SCD SERPINA1 SERPINA10 SERPINA4 SERPINA9 SERPINB2 SERPINC1 SIGLEC1 SLC16A1 SLC25A47 SLC27A2 SLC2A9 SLC30A10 SLC38A11 SLC38A3 SLC38A4 SLC4A11 SLC6A4 SLC7A7 SLCO1B1 SOCS1 SORD SPINK5 SPP2 SPRTN STAT1 STAT2 STAT4 SUOX TARS3 TF TGFBR3 THEMIS2 THRSP TIMP4 TM4SF4 TNNT3 UBE2L6 UBQLN1 UPB1 VAMP2 VWCE VWF WDR45B XDH ZBTB16 ZC3HAV1 ZP1

Column: 12915_2020_743_MOESM12_ESM.xlsx-Chicken_Lung_1_ConvLP-quail_ortholog
Caption: in quail, we examined pathway and GO term enrichment of DEGs (see Additional file **12**)  List of differentially expressed genes, FDR < 0.05 and fold change > 1.6 in infection study
Genes (127): A4GALT ACE ADCY2 ADGRF5 ADGRL4 AGR2 ALB ALDOB APOA1 APOH AQP9 ATAD5 C1R C1S C3 C5 CAV1 CCL19 CD36 CHAC1 CMPK2 CMTR1 COCH COL8A1 CPB2 CRISPLD1 DDX60 DHX58 DIO2 DLL4 DNAJA4 DPYS EGLN3 EIF2AK2 ELOVL6 EPSTI1 ETV7 FADS6 FAT4 FGA FGB FTCD G0S2 G6PC1 GAMT GGT7 GLDC HAAO HAO1 HMGN1 HPS5 HPX HSPB9 IFIH1 IFNGR1 IGLL1 IL13RA2 ITGB3 ITIH2 JMJD6 KDR MARCO MASP2 MAT1A MC5R MGLL MOV10 MTTP NANP NARS1 NFIL3 NOS1 NPR3 NPTX2 NT5C3B OLFML1 ORM2 OTUD1 P2RX7 PATL2 PDK4 PHF11 PHGDH PLAT PSPH PTCHD1 QPRT RAB3C RASGEF1A RBP4 RFESD RGS9BP RSAD2 SCD SERPINA10 SERPINC1 SLC16A1 SLC25A47 SLC2A9 SLC30A10 SLC38A11 SLC38A3 SLC38A4 SLC4A11 SLC6A4 SOCS1 SORD SPP2 SPRTN STAT1 STAT2 STAT4 SUOX TF TGFBR3 THEMIS2 TIMP4 TM4SF4 TNNT3 UBQLN1 UPB1 VWCE VWF WDR45B XDH ZBTB16 ZP1

Column: 12915_2020_743_MOESM12_ESM.xlsx-Chicken_Lung_1_ConvLP-duck_ortholog
Caption: in quail, we examined pathway and GO term enrichment of DEGs (see Additional file **12**)  List of differentially expressed genes, FDR < 0.05 and fold change > 1.6 in infection study
Genes (119): A4GALT ACE ADCY2 ADGRF5 ADGRL4 AGR2 ALB ALDOB APOH AQP9 ATAD5 C1R C1S C3 C5 CAV1 CCL19 CD36 CHAC1 CMPK2 CMTR1 COCH COL8A1 CPB2 CRISPLD1 DDX60 DHX58 DIO2 DLL4 DNAJA4 DPYS EGLN3 EIF2AK2 ELOVL6 EPSTI1 FADS1 FADS6 FAM149A FAT4 FBP1 FGA FGB G0S2 G6PC1 GAMT GGT7 GLDC HAAO HAO1 HMGN1 HPS5 HPX IFIH1 IFNGR1 IL13RA2 ITGA2B ITGB3 ITIH2 JMJD6 KDR LY6D MARCO MASP2 MAT1A MC5R MGLL MMP7 MOV10 MTTP NANP NARS1 NFIL3 NOS1 NPR3 NPTX2 NT5C3B OLFML1 OTUD1 P2RX7 PATL2 PDK4 PHF11 PLAC8 PLAT PSPH PTCHD1 RASGEF1A RBP4 RFESD RGS9BP RSAD2 SCD SERPINA10 SERPINC1 SLC16A1 SLC25A47 SLC2A9 SLC30A10 SLC38A11 SLC38A4 SLC4A11 SLC6A4 SOCS1 SORD SPP2 SPRTN STAT4 TF TGFBR3 THEMIS2 TIMP4 TM4SF4 TNNT3 UBQLN1 UPB1 VWF WDR45B XDH ZBTB16

Column: 12915_2020_743_MOESM12_ESM.xlsx-Chicken_Lung_1_ConvLP-Unnamed_6
Caption: in quail, we examined pathway and GO term enrichment of DEGs (see Additional file **12**)  List of differentially expressed genes, FDR < 0.05 and fold change > 1.6 in infection study
Genes (155): A4GALT ACE ADCY2 ADGRF5 ADGRL4 ADH1C AGR2 ALB ALDOB APOA1 APOH AQP9 ATAD5 BHMT C1R C1S C2 C3 C5 CAV1 CCL19 CCL4 CD36 CHAC1 CMPK2 CMTR1 COCH COL8A1 CPB2 CRISPLD1 CYP3A7 CYP7A1 DDX60 DHX58 DIO2 DLL4 DNAJA4 DPYS EGLN3 EIF2AK2 ELOVL6 EPSTI1 ETV7 FADS1 FADS6 FAM149A FAT4 FBP1 FBXL12 FGA FGB FTCD G0S2 GAMT GGT7 GLDC HAAO HAO1 HEXIM1 HMGN1 HPS5 HPX HTR3A IFI6 IFIH1 IFIT5 IFNGR1 IGLL1 IL13RA2 ITIH2 JMJD6 KDR MARCO MASP2 MAT1A MC5R MGLL MMP7 MOV10 MTTP MX1 NANP NARS1 NFIL3 NME4 NOS1 NPR3 NPTX2 NT5C3B OASL OLFML1 ORM1 OTUD1 P2RX7 PARP12 PATL2 PDK4 PHF11 PHGDH PLAT PSPH PTCHD1 QPRT RAB3C RASGEF1A RFESD RGS9BP RSAD2 SAMD9L SCD SERPINA1 SERPINA10 SERPINA4 SERPINA9 SERPINB2 SERPINC1 SLC16A1 SLC25A47 SLC27A2 SLC2A9 SLC30A10 SLC38A11 SLC38A3 SLC38A4 SLC4A11 SLC6A4 SLC7A7 SOCS1 SORD SPINK5 SPP2 SPRTN STAT1 STAT2 STAT4 SUOX TARS3 TF TGFBR3 THEMIS2 THRSP TIMP4 TM4SF4 TNNT3 UBE2L6 UBQLN1 UPB1 VAMP2 VWCE VWF WDR45B XDH ZBTB16 ZC3HAV1 ZP1

Column: 12915_2020_743_MOESM12_ESM.xlsx-Chicken_Lung_1_ConvHP-gene
Caption: in quail, we examined pathway and GO term enrichment of DEGs (see Additional file **12**)  List of differentially expressed genes, FDR < 0.05 and fold change > 1.6 in infection study
Genes (150): AASS ACE ACTA1 ACTG2 ADAMTS12 ADRB3 ALDH7A1 ANK1 APOLD1 AQP3 ASB2 ASPM ATAD5 ATP2A1 ATP5F1A BPIFB6 BUB1B CA2 CACNG1 CASQ2 CD163 CD24 CD72 CDH10 CDHR3 CEBPD CENPE CENPH CHAC1 CKMT2 CMYA5 CSPG4 CYFIP2 DIO2 DNAH9 DOCK8 EEF1A2 EGR1 EPB42 ETNPPL EVPL F13A1 F2RL3 FANCC FER1L6 FOS FOXG1 GALNT16 GAPDH GMPR GNE GP5 GPRIN2 GRIN3A GUCA2B GYPC HBE1 HLA-DRA HPGD HPS5 HPSE HTR3A HYAL2 IFI6 IFIT5 IGLL1 IKZF2 INCENP INPPL1 IPMK JAK3 JCHAIN JPH1 KEL KPNA2 LAMC3 LDB3 LDHA LPO MADCAM1 MAPDA MARCO MC5R MCL1 MFSD2B MKI67 MUC16 MYBL1 MYL3 MYOM1 MYOM2 N4BP2L1 NCOA4 NIPSNAP3A NKAIN4 NPAS2 NPTX2 NRBP2 NSA2 NT5C3A OLFML2B PDK4 PFKM PGM1 PLAT PLEK PLEKHA2 PNPLA3 POSTN PRSS35 PTCHD1 R3HDM4 RAB3C RAP1GAP2 RARRES1 RASGEF1A RGS18 RHAG RSAD2 SCIN SERPINB2 SERPINI1 SLC12A2 SLC25A37 SLC43A3 SLC7A7 SLCO5A1 SMC2 SPIC SPOCK3 SPON2 SPRY3 SPRY4 SPTB TCAP TGFBR3 TMCC3 TNNC1 TNNI2 TNNT3 TPH1 TRDN TSPO2 TUBB1 UBAP2 VAMP2 VILL WDFY4 ZBTB16 ZP3

Column: 12915_2020_743_MOESM12_ESM.xlsx-Chicken_Lung_1_ConvHP-quail_ortholog
Caption: in quail, we examined pathway and GO term enrichment of DEGs (see Additional file **12**)  List of differentially expressed genes, FDR < 0.05 and fold change > 1.6 in infection study
Genes (128): AASS ACE ACTA1 ADAMTS12 ADRB3 ALDH7A1 ANK1 APOLD1 AQP1 ASB2 ASPM ATAD5 ATP2A3 ATP5F1A BUB1B CACNG1 CASQ2 CD24 CD7 CDH10 CDHR3 CEBPD CENPE CENPH CHAC1 CKMT2 CMYA5 CSPG4 CYFIP2 DIO2 DNAH9 DOCK8 EEF1A2 EGR1 ETNPPL EVPL F13A1 F2RL3 FANCC FER1L6 FOS FOSB GALNT16 GAPDH GMPR GNE GP5 GPRIN2 GRIN3A GYPC HPGD HPS5 HPSE HSPB9 HYAL2 IGLL1 IKZF2 INCENP IPMK ITGB3 JAK3 JPH1 KEL KPNA2 LAMC3 LDB3 MADCAM1 MAPDA MARCO MC5R MCL1 MFSD2B MKI67 MUC16 MYBL1 MYL3 MYOM2 N4BP2L1 NCOA4 NKAIN4 NPAS2 NPTX2 NRBP2 NSA2 NT5C3A OLFML2B PDK4 PFKM PGM1 PLAT PLEK PLEKHA2 POSTN PRSS35 PTCHD1 R3HDM4 RAB3C RAP1GAP2 RASGEF1A RGS18 RHAG RSAD2 SALL2 SCIN SERPINI1 SLC12A2 SLC25A37 SLCO5A1 SMC2 SPIC SPOCK3 SPON2 SPRY3 SPRY4 SPTB TCAP TGFBR3 TMCC3 TNNC1 TNNT3 TPH1 TRDN TSPO2 TUBB1 UBE2R2 VILL WDFY4 ZBTB16

Column: 12915_2020_743_MOESM12_ESM.xlsx-Chicken_Lung_1_ConvHP-duck_ortholog
Caption: in quail, we examined pathway and GO term enrichment of DEGs (see Additional file **12**)  List of differentially expressed genes, FDR < 0.05 and fold change > 1.6 in infection study
Genes (113): AASS ACE ACTA1 ACTG2 ADAMTS12 ADRB3 ALDH7A1 ANK1 APOLD1 AQP1 AQP3 ASB2 ASPM ATAD5 BUB1B CA2 CACNG1 CASQ2 CD7 CDH10 CDHR3 CENPH CHAC1 CKMT2 CMYA5 CYFIP2 DIO2 DNAH9 DOCK8 EEF1A2 EGR1 EPB42 ETNPPL EVPL F13A1 F2RL3 FANCC FER1L6 FOS GALNT16 GAPDH GNE GP5 GPRIN2 GRIN3A GYPC HPGD HPS5 HPSE HYAL2 IKZF2 INCENP IPMK ITGA2B ITGB3 JPH1 KEL KPNA2 LDB3 MAPDA MARCO MC5R MCL1 MFSD2B MUC16 MYBL1 MYL3 MYOM1 MYOM2 N4BP2L1 NCOA4 NIPSNAP3A NKAIN4 NPAS2 NPTX2 NRBP2 NSA2 NT5C3A OLFML2B PDK4 PGM1 PLAT PLEK PLEKHA2 POSTN PRSS35 PTCHD1 RAP1GAP2 RARRES1 RASGEF1A RHAG RSAD2 SCIN SERPINI1 SLC12A2 SLC25A37 SLCO5A1 SMAD2 SMC2 SPIC SPON2 SPRY3 SPRY4 TGFBR3 TMCC3 TNNC1 TNNI2 TNNT3 TPH1 TUBB1 VILL WDFY4 ZBTB16

Column: 12915_2020_743_MOESM12_ESM.xlsx-Chicken_Lung_1_LPvHP-gene
Caption: in quail, we examined pathway and GO term enrichment of DEGs (see Additional file **12**)  List of differentially expressed genes, FDR < 0.05 and fold change > 1.6 in infection study
Genes (163): A2M AADACL2 ACTA1 ADAR ADH1C AK2 ALDOB ANK1 ANKRD9 APAF1 APOA1 APOB AQP9 ARRDC2 ASPM BACH1 BPIFB6 C1S C3 C5 C7 C8B CA2 CCL19 CD163 CD36 CD55 CD72 CDKN1A CDKN2A CEBPD CKMT2 CMPK2 CMTR1 CMYA5 COCH CPB2 DHX58 DMTN DNAJB1 DUSP28 ECM1 EEF1A2 EIF2AK2 ELOVL6 EPB42 EPSTI1 F5 FABP1 FBXL12 FGB FOXG1 FRAS1 FTCD GAMT GATM GGT7 GLDC GRIN3A HAO1 HELZ2 HEXIM1 HGD HMGCS2 HPX IFI6 IFIH1 IFIT5 IGLL1 IRF1 IRF9 ITIH2 ITPKA JMJD6 KCNS3 KEL KLHL31 KMO LDB3 LDHA LIPI LPO MAT1A MB MBL2 MFSD2B MINDY3 MISP MOV10 MOV10L1 MX1 MXI1 MYL3 MYOM1 MYOM2 NANP NARS1 NME4 NRBP2 NUDT5 NUS1 OASL OLFML1 ORM1 P2RX2 PAH PARP12 PCK2 PFKM PHF11 PHGDH PRKACA PRPS2 PSAT1 PSPH QPRT R3HDM4 RAP1GAP2 RHAG RSAD2 SAMD9L SCD SELENOO SERPINA1 SERPINA4 SERPINA9 SERPINC1 SLC16A1 SLC27A2 SLC30A10 SLC38A3 SLC43A3 SLCO1B1 SLCO5A1 SLN SORD SOX6 SPHKAP SPINK5 SPP2 STAT2 SUOX TAP2 TARS3 TFF2 TGM2 TM4SF4 TMEM183A TNNC1 TNNI2 TNNT3 TRAFD1 TRANK1 TSPO2 TTC31 TTR UBE2L6 UPB1 VTN WBP4 XK ZC3HAV1 ZP1

Column: 12915_2020_743_MOESM12_ESM.xlsx-Chicken_Lung_1_LPvHP-quail_ortholog
Caption: in quail, we examined pathway and GO term enrichment of DEGs (see Additional file **12**)  List of differentially expressed genes, FDR < 0.05 and fold change > 1.6 in infection study
Genes (126): AADAC ACTA1 ADAR AK2 ALDOB ANK1 ANKRD9 APAF1 APOA1 APOB AQP9 ARRDC2 ASPM BACH1 C1S C3 C5 C7 C8B CARMIL3 CCL19 CD36 CDKN1A CEBPD CKMT2 CMPK2 CMTR1 CMYA5 COCH CPB2 DHX58 DUSP15 DUSP28 ECM1 EEF1A2 EIF2AK2 ELOVL6 EPSTI1 F5 FABP1 FGB FRAS1 FTCD G6PC1 GAMT GATM GGT7 GLDC GRIN3A HAO1 HELZ2 HGD HMGCS2 HPX IFIH1 IGLL1 IRF1 ITIH2 ITPKA JMJD6 KCNS3 KEL KLHL31 KMO LDB3 LIPI MAT1A MB MFSD2B MINDY3 MISP MOV10 MOV10L1 MXI1 MYL3 MYOM2 NANP NARS1 NRBP2 NUDT5 NUS1 OLFML1 ORM2 P2RX2 PAH PFKM PHF11 PHGDH PSAT1 PSPH QPRT R3HDM4 RAP1GAP2 RBP4 RHAG RSAD2 SALL2 SCD SERPINC1 SESN2 SLC16A1 SLC30A10 SLC38A3 SLCO5A1 SLN SORD SOX6 SPHKAP SPP2 STAT2 SUOX TAP2 TGM2 TM4SF4 TMEM183A TNNC1 TNNT3 TRAFD1 TRANK1 TSPO2 TTC31 UPB1 VTN WBP4 XK ZP1

Column: 12915_2020_743_MOESM12_ESM.xlsx-Chicken_Lung_1_LPvHP-duck_ortholog
Caption: in quail, we examined pathway and GO term enrichment of DEGs (see Additional file **12**)  List of differentially expressed genes, FDR < 0.05 and fold change > 1.6 in infection study
Genes (109): AADAC ACTA1 ADAR AK2 ALDOB ANK1 ANKRD9 APAF1 APOB AQP9 ARRDC2 ASPM BACH1 C1S C3 C5 C7 C8B CA2 CCL19 CD36 CDKN1A CKMT2 CMPK2 CMTR1 CMYA5 COCH CPB2 DHX58 DUSP28 EEF1A2 EIF2AK2 ELOVL6 EPB42 EPSTI1 F5 FGB FRAS1 G6PC1 GAMT GATM GGT7 GLDC GRIN3A HAO1 HELZ2 HGD HPX IFIH1 IRF1 ITIH2 ITPKA JMJD6 KCNS3 KEL KLHL31 KMO LDB3 LIPI LY6D MAT1A MB MFSD2B MINDY3 MISP MOV10 MOV10L1 MXI1 MYL3 MYOM1 MYOM2 NANP NARS1 NRBP2 NUDT5 NUS1 OLFML1 P2RX2 PAH PHF11 PLAC8 PSAT1 PSPH RAP1GAP2 RBP4 RHAG RSAD2 SCD SERPINC1 SLC16A1 SLC30A10 SLCO5A1 SLN SORD SOX6 SPHKAP SPP2 TAP2 TGM2 TM4SF4 TMEM183A TNNC1 TNNI2 TNNT3 TRANK1 UPB1 VTN WBP4 XK

Column: 12915_2020_743_MOESM12_ESM.xlsx-Chicken_Lung_3_ConvLP-gene
Caption: in quail, we examined pathway and GO term enrichment of DEGs (see Additional file **12**)  List of differentially expressed genes, FDR < 0.05 and fold change > 1.6 in infection study
Genes (671): ABCA1 ABCG1 ABHD6 ABRACL ACTA1 ACTN2 ACTR3 ADAM33 ADAMTS17 ADD2 ADGRG5 ADORA2A ADRB1 AGR2 AHCY AK2 AKAP13 AKNA ALB ALDOB AMY2A ANG ANK1 ANKRD12 ANKRD44 AOAH APBB1IP APOA1 APOA2 APOC3 APOH ARAP2 ARHGAP15 ARHGAP25 ARHGAP45 ARHGDIB ARHGEF18 ARHGEF3 ARHGEF6 ARPC1B ARRDC1 ARRDC2 ASAP3 ASNS ASPG ASS1 ATP2A3 ATP5F1A ATP6V0E2 B3GAT2 B3GNT2 BACH1 BACH2 BANK1 BATF BCAT1 BCL11A BCL11B BCL2A1 BCL2L1 BCL2L14 BEND3 BHLHE41 BIN2 BLK BLNK BPI BPIFB6 BRSK2 BSDC1 BTG1 BTN1A1 C1QA C1QB C1QC C1R C1S C3 C7 CA13 CA2 CA3 CA4 CADM1 CALCA CAMKK2 CAPN13 CARD11 CARMIL2 CASQ2 CBFB CBLB CBX7 CCDC117 CCDC141 CCDC69 CCDC88C CCL19 CCR2 CCR5 CCR6 CCR8 CD180 CD1B CD226 CD247 CD274 CD28 CD300A CD36 CD38 CD3D CD3E CD4 CD40LG CD44 CD48 CD55 CD72 CD74 CD79B CD80 CD82 CD83 CD8A CD8B CDC42SE2 CDH23 CELF2 CEP57 CERS1 CKMT2 CLGN CLTA CMPK2 CMTM7 CMTR1 CNN2 CNRIP1 CORO1C CORO6 COTL1 COX7C CPZ CREBL2 CREG1 CRLF3 CRTAM CSF2RB CSK CST7 CXCR4 CXCR5 CYB5A CYBB CYFIP2 CYP4B1 CYRIB CYSLTR2 CYTH4 CYTIP DAPK1 DAPP1 DCLK3 DDX60 DEF6 DENND1B DENND2D DENND5B DGAT2 DMBT1 DMTN DNAJB1 DNAJB2 DNAJB9 DNASE1L3 DOCK10 DOCK11 DOCK2 DOCK8 DOK1 DOK5 DPF3 DTNB ECM1 EDARADD EEF1A2 EGR3 ELK4 ELMO1 EMB EMILIN2 ENSA EOMES EPB41L3 EPSTI1 ERAP1 ERBIN ERMN ETS1 FABP1 FABP4 FAM107B FAM117A FAM219B FAM78A FAM89A FAM8A1 FANCC FBP1 FBXO3 FGA FGB FGG FLI1 FLT3 FMNL1 FNBP1 FOXP1 FRRS1 FUT7 FYB1 GABRB3 GALNT17 GALNT6 GATM GC GCLC GCNT4 GDF3 GFI1 GFI1B GIMAP5 GINS2 GLCCI1 GLIPR1 GMIP GNAI2 GNE GNG10 GP5 GPCPD1 GPR132 GPR157 GPR174 GPR65 GPRIN3 GRAP GRAP2 GREM2 GRIN3A GRK3 GRK4 GZMA HAVCR1 HAX1 HCLS1 HDAC9 HEBP1 HEXB HHEX HIVEP3 HK2 HLA-DMA HLA-DRA HMGN1 HMOX1 HPS5 HSPA2 HSPB7 HVCN1 HYCC2 ICOS ICOSLG IDUA IFI6 IFIT5 IGF2BP3 IGLL1 IGSF1 IKBKE IKZF1 IKZF2 IKZF3 IL10RA IL13RA2 IL16 IL17RA IL18BP IL18R1 IL20RA IL21R IL22RA2 IL2RB IL2RG IL4I1 IL4R IL7R ING5 INIP INPP5D IPCEF1 IQGAP2 IRF4 IRF5 IRF8 IRS4 ISCU ITGA4 ITGB2 ITIH3 ITK JAK1 JAK3 JAML JCHAIN JMJD6 KBTBD8 KCNA3 KCNG3 KCNK1 KCTD12 KDM7A KEL KIAA0040 KIAA0232 KIF21B KIF5C KLHL6 KPNA2 KRT5 LAPTM5 LATS1 LCN8 LCP1 LCP2 LDHA LECT2 LEF1 LIMD2 LIPI LMLN LMOD2 LPAR5 LPXN LRRC8D LY96 LYPD6B MADCAM1 MAFB MALT1 MAN1A1 MAP3K1 MAP3K8 MARCHF1 MARCHF5 MARCO MAST3 MB MBP MED18 MEF2C MFAP5 MFNG MFSD2B MGAT4A MGAT5B MGLL MICAL1 MISP MITD1 MMD MMP13 MMP7 MOB1A MOG MPEG1 MPP1 MTHFD1L MX1 MXI1 MYBL2 MYBPC1 MYC MYH7B MYL10 MYL3 MYO1F MYO1G MYOM1 MYOM2 NAPG NCF1 NCF4 NCKAP1L NECAP2 NFATC1 NFATC2 NFKBIA NHERF1 NIPSNAP3A NMI NPM2 NPTX2 NRBP2 NRK NSA2 NT5C2 NUDT1 NUP210 NUP98 OASL OLFM4 ORAI1 ORC1 ORM1 ORMDL3 OSTF1 OTUD1 P2RX7 P2RY10 P2RY11 P2RY6 P2RY8 PAK2 PARP8 PARVG PATL2 PAX5 PCGF3 PDCD1LG2 PDE3B PDE7A PER3 PFKM PHTF2 PI15 PI16 PIANP PIK3AP1 PIK3CD PIK3R1 PIK3R5 PIK3R6 PINLYP PLCD4 PLCG2 PLCXD1 PLCXD2 PLEKHA2 PLEKHO1 PLEKHO2 PLG PLXNC1 PM20D2 PMAIP1 PML PNPLA3 PON2 PPM1J PPWD1 PRCP PRKCB PRKCQ PRKD3 PROKR2 PRPS2 PRPSAP2 PRR5 PSPH PSTPIP1 PSTPIP2 PTGDS PTK2B PTMA PTPN22 PTPN6 PTPN7 PTPRC RAB4A RAC2 RASA3 RASAL1 RASAL3 RASGRP1 RASSF2 RASSF5 RBM38 RCSD1 RELN RETREG3 RFESD RFTN1 RGS1 RGS14 RGS19 RGS9 RGS9BP RHAG RHOH RIMS4 RIN3 RIPOR2 RIT1 RLN1 RNF130 RNF208 RP2 RPL17 RPS23 RPS6 RPS6KA1 RRM2 RSAD2 RUBCNL RUMY1 RUNX1 RUNX3 S1PR1 S1PR4 SAMSN1 SASH3 SATB1 SBDS SCIN SELENOO SELP SELPLG SEMA3C SEMA4D SENP7 SENP8 SERPINB1 SERPINC1 SGPL1 SH2B2 SH2B3 SH2D1A SH3BGRL3 SH3BP1 SHC4 SIAH2 SIGLEC1 SINHCAF SIX4 SLA2 SLAMF1 SLBP SLC1A6 SLC24A4 SLC25A16 SLC25A37 SLC25A4 SLC25A42 SLC29A1 SLC2A6 SLC2A9 SLC46A2 SLC46A3 SLC4A7 SLC7A3 SLC9A7 SLCO2B1 SLCO3A1 SLCO4C1 SMAD7 SMC2 SMPX SNAI2 SNAP47 SNX10 SOCS1 SOCS3 SOD3 SOWAHC SOX6 SPI1 SPIC SPP1 SPP2 SPRTN SREK1 SRGN ST3GAL5 ST6GAL1 STARD4 STAT1 STAT4 STC2 STK17B STK38 SUN2 SUOX SYDE2 SYK SYNE1 SYNGR3 SYNM TAGAP TAP1 TARP TAT TCF7 TF TGM4 THEMIS THEMIS2 THRSP THSD4 TIPE1 TLR7 TMEM123 TMEM154 TMEM156 TMEM183A TMEM184B TMEM254 TMEM38A TMSB4X TNFAIP2 TNFAIP3 TNFAIP8 TNFRSF18 TNFRSF21 TNFSF13B TNIK TNIP2 TNNC1 TNNC2 TNNI1 TNNT3 TRAF1 TRAF3 TRAF3IP3 TRANK1 TRAT1 TRIM24 TTC33 TTYH3 TXK TXNDC9 UBAP2 UBASH3A UBASH3B USP18 USP48 VAV3 VCAM1 VCP VCPIP1 VPS25 VTN WBP4 WDFY4 WDR36 WIPF1 WNK4 WNT11 ZAP70 ZBTB26 ZC3H12C ZC3H12D ZCCHC7 ZFAND2A ZFPM1 ZNF831 ZNFX1 ZNRF2 ZP1 ZP3 ZYX

Column: 12915_2020_743_MOESM12_ESM.xlsx-Chicken_Lung_3_ConvLP-quail_ortholog
Caption: in quail, we examined pathway and GO term enrichment of DEGs (see Additional file **12**)  List of differentially expressed genes, FDR < 0.05 and fold change > 1.6 in infection study
Genes (598): ABCA1 ABCG1 ABHD6 ABRACL ACTA1 ACTN2 ACTR3 ADAM33 ADAMTS17 ADD2 ADGRG5 ADORA2A ADRB1 AGR2 AHCY AK2 AKAP13 AKNA ALB ALDOB ANK1 ANKRD12 ANKRD44 AOAH APBB1IP APOA1 APOH ARAP2 ARHGAP15 ARHGAP25 ARHGAP45 ARHGDIB ARHGEF18 ARHGEF3 ARHGEF6 ARPC1B ARRDC1 ARRDC2 ASNS ASPG ASS1 ATP5F1A B3GAT2 B3GNT2 BACH1 BACH2 BANK1 BATF BCAT1 BCL11A BCL11B BCL2A1 BCL2L1 BCL2L14 BEND3 BHLHE41 BIN2 BLK BLNK BPI BRSK2 BSDC1 BTG1 C1QA C1QB C1QC C1R C1S C3 C7 CA4 CADM1 CAMKK2 CARD11 CARMIL2 CASQ2 CBFB CBLB CBX7 CCDC117 CCDC141 CCDC69 CCDC88C CCL19 CCR6 CD180 CD226 CD247 CD28 CD36 CD38 CD3E CD40LG CD44 CD74 CD79B CD80 CD82 CD83 CD8A CD8B CDC42SE2 CDH23 CELF2 CEP57 CERS1 CIITA CKMT2 CLGN CLTA CMPK2 CMTM7 CMTR1 CNN2 CNRIP1 CORO1C COTL1 CPZ CREBL2 CREG1 CRLF3 CRTAM CSK CST7 CXCR4 CXCR5 CYFIP2 CYSLTR2 CYTH4 CYTIP DAPK1 DAPP1 DCLK3 DDX60 DEF6 DENND1B DENND2D DENND5B DGAT2 DNAJB2 DNAJB9 DNASE1L3 DOCK10 DOCK11 DOCK2 DOCK8 DOK1 DOK5 DPF3 DTNB ECM1 EDARADD EEF1A2 EGR3 ELK4 ELMO1 EMB EMILIN2 ENSA EOMES EPB41L3 EPSTI1 ERAP1 ERBIN ERMN ETS1 FABP1 FAM107B FAM219B FAM78A FAM89A FAM8A1 FANCC FBXO3 FGA FGB FGG FLI1 FLT3 FMNL1 FNBP1 FOXP1 FRRS1 FUT7 FYB1 GABRB3 GALNT17 GALNT6 GATM GC GCLC GCNT4 GFI1 GFI1B GINS2 GLCCI1 GMIP GNAI2 GNE GNG10 GP5 GPCPD1 GPR132 GPR157 GPR174 GPR65 GPRIN3 GRAP GRAP2 GREM2 GRIN3A GRK3 GRK4 HAX1 HCLS1 HDAC9 HEBP1 HEXB HHEX HIGD1A HIVEP3 HMGN1 HMOX1 HPS5 HSPA2 HSPB7 HSPB9 HVCN1 HYCC2 ICOS ICOSLG IDUA IGF2BP3 IGLL1 IKBKE IKZF1 IKZF2 IKZF3 IL10RA IL13RA2 IL16 IL17RA IL18BP IL18R1 IL20RA IL21R IL22RA2 IL2RB IL2RG IL4I1 IL4R IL7R ING5 INIP INPP5D IPCEF1 IQGAP2 IRF4 IRF5 IRF8 IRS4 ISCU ITGA4 ITGB2 ITGB7 ITIH3 ITK JAK1 JAK3 JMJD6 KBTBD8 KCNG3 KCNK1 KCTD12 KDM7A KEL KIAA0040 KIAA0232 KIF21B KLHL6 KPNA2 LAPTM5 LATS1 LCP1 LCP2 LECT2 LEF1 LIMD2 LIME1 LIPI LMLN LMOD2 LPAR5 LPXN LRRC8D LY96 LYPD6B MADCAM1 MAFB MALT1 MAN1A1 MAP3K1 MAP3K8 MARCHF1 MARCHF5 MARCO MAST3 MB MBP MED18 MED26 MEF2C MFAP5 MFNG MFSD2B MGAT4A MGAT4D MGAT5B MGLL MICAL1 MISP MITD1 MMD MOB1A MPEG1 MPP1 MTAP MTHFD1L MXI1 MYBL2 MYBPC1 MYC MYH7B MYL10 MYL3 MYO1F MYO1G MYOM2 NAPG NCF1 NCF4 NCKAP1L NECAP2 NFATC1 NFATC2 NFKBIA NHERF1 NMI NPM2 NPTX2 NRBP2 NRK NSA2 NT5C2 NUP210 NUP98 OLFM4 ORAI1 ORC1 ORM2 ORMDL3 OSTF1 OTUD1 P2RX7 P2RY6 P2RY8 PAK2 PARP8 PARVG PATL2 PAX5 PCGF3 PDE3B PDE7A PER3 PFKM PHTF2 PI15 PI16 PIANP PIK3AP1 PIK3CD PIK3R1 PIK3R5 PIK3R6 PLCG2 PLCXD1 PLCXD2 PLEKHA2 PLEKHO1 PLEKHO2 PLG PLXNC1 PM20D2 PMAIP1 PML PPM1J PPWD1 PRCP PRKCB PRKCH PRKCQ PRKD3 PROKR1 PRPSAP2 PRR5 PSMD9 PSPH PSTPIP1 PSTPIP2 PTK2B PTMA PTPN22 PTPN6 PTPN7 PTPRC PURB RAB44 RAB4A RAC2 RASA3 RASAL1 RASGRP1 RASSF2 RASSF5 RBP4 RCSD1 RELN RETREG3 RFESD RFTN1 RGS1 RGS14 RGS9 RGS9BP RHAG RHOG RHOH RIMS4 RIN3 RIPOR2 RIT1 RNF130 RNF208 RP2 RPS23 RPS6 RPS6KA1 RRM2 RSAD2 RUBCNL RUMY1 RUNX1 RUNX3 S1PR1 S1PR4 SAMSN1 SASH3 SATB1 SBDS SCIN SELPLG SEMA3C SEMA4A SEMA4D SENP7 SENP8 SERPINC1 SESN2 SGPL1 SH2B2 SH2B3 SH2D1A SH3BGRL3 SH3BP1 SHC4 SIAH2 SINHCAF SIX4 SKAP1 SLA2 SLBP SLC1A6 SLC24A4 SLC25A16 SLC25A37 SLC25A4 SLC25A42 SLC29A1 SLC2A6 SLC2A9 SLC46A2 SLC46A3 SLC4A7 SLC7A3 SLC9A7 SLCO2B1 SLCO3A1 SLCO4C1 SMC2 SMPX SNAI2 SNAP47 SNX10 SOCS1 SOCS3 SOD3 SOX6 SPI1 SPIC SPP1 SPP2 SPRTN SREK1 SRGN ST3GAL5 ST6GAL1 STARD4 STAT1 STAT4 STC2 STK17B STK38 SUN2 SUOX SYDE2 SYK SYNGR3 SYNM TAGAP TAP1 TAT TCF7 TF TGM4 THEMIS THEMIS2 THSD4 TIPE1 TLR7 TMEM123 TMEM154 TMEM156 TMEM183A TMEM184B TMEM254 TMEM38A TMSB4X TNFAIP2 TNFAIP3 TNFAIP8 TNFRSF21 TNFRSF4 TNFSF13B TNIK TNIP2 TNNC1 TNNC2 TNNI1 TNNT3 TRAF1 TRAF3 TRAF3IP3 TRANK1 TRIM24 TTC33 TTYH3 TXK TXNDC9 UBASH3A UBASH3B UBE2R2 USP18 USP48 VAV3 VCAM1 VCP VCPIP1 VPS25 VTN WBP4 WDFY4 WDR36 WIPF1 WIZ WNK4 WNT11 ZBTB26 ZC3H12C ZC3H12D ZCCHC7 ZFAND2A ZFPM1 ZNF831 ZNFX1 ZNRF2 ZP1 ZYX

Column: 12915_2020_743_MOESM12_ESM.xlsx-Chicken_Lung_3_ConvLP-duck_ortholog
Caption: in quail, we examined pathway and GO term enrichment of DEGs (see Additional file **12**)  List of differentially expressed genes, FDR < 0.05 and fold change > 1.6 in infection study
Genes (548): ABCA1 ABCG1 ABHD6 ABRACL ACTA1 ACTN2 ACTR3 ADAM33 ADAMTS17 ADD2 ADGRG5 ADORA2A ADRB1 AGR2 AHCY AK2 AKAP13 ALB ALDOB ANK1 ANKRD12 ANKRD44 AOAH APBB1IP APOH ARAP2 ARHGAP15 ARHGAP25 ARHGAP45 ARHGDIB ARHGEF18 ARHGEF3 ARHGEF6 ARRDC1 ARRDC2 ASL ASNS ASPG ASS1 ATP2A3 B3GAT2 B3GNT2 BACH1 BACH2 BANK1 BATF BCAT1 BCL11A BCL11B BCL2A1 BCL2L14 BEND3 BLK BLNK BRSK2 BSDC1 BTG1 C1QA C1QB C1QC C1R C1S C3 C7 CA2 CA3 CA4 CADM1 CALCB CAMKK2 CAPN13 CARD11 CARMIL2 CASQ2 CBFB CBLB CBX7 CCDC117 CCDC141 CCDC88C CCL19 CCR6 CD180 CD226 CD247 CD274 CD36 CD3E CD4 CD40LG CD44 CD74 CD79B CD80 CD82 CD83 CD8A CD8B CDC42SE2 CELF2 CEP57 CERS1 CIITA CKMT2 CLGN CLTA CMPK2 CMTM7 CMTR1 CNRIP1 CORO1C COTL1 CPZ CREBL2 CREG1 CRLF3 CRTAM CST7 CXCR4 CXCR5 CYFIP2 CYRIB CYSLTR2 CYTIP DAPK1 DAPP1 DCLK3 DDX60 DEF6 DENND1B DENND2D DENND5B DGAT2 DNAJB9 DNASE1L3 DOCK10 DOCK11 DOCK2 DOCK8 DOK1 DOK5 DPF3 DTNB EDARADD EEF1A2 EGR3 ELK4 EMB EMILIN2 ENSA EOMES EPB41L3 EPSTI1 ERAP1 ERBIN ETS1 FAM78A FAM8A1 FANCC FBP1 FBXO3 FGA FGB FGG FLI1 FLT3 FNBP1 FRRS1 FUT7 FYB1 GABRB3 GATM GC GCLC GCNT4 GFI1 GFI1B GINS2 GLCCI1 GMIP GNAI2 GNE GP5 GPCPD1 GPR132 GPR157 GPR174 GPR65 GPRIN3 GRAP GRAP2 GREM2 GRIN3A GRK3 GRK4 HAVCR2 HEBP1 HEXB HHEX HIVEP3 HMGN1 HMOX1 HPS5 HRH4 HSPA2 HSPB7 HYCC2 ICOSLG IDUA IGF2BP3 IKBKE IKZF1 IKZF2 IKZF3 IL10RA IL13RA2 IL16 IL17RA IL18R1 IL20RA IL21R IL22RA2 IL2RB IL2RG IL4I1 IL4R IL7R ING5 INIP INPP5D IPCEF1 IQGAP2 IRF4 IRF8 IRS4 ISCU ITGA4 ITGB2 ITK JAK1 JAML JMJD6 KBTBD8 KCNA3 KCNG3 KCNK1 KDM7A KEL KIAA0040 KIAA0232 KIF5C KLHL6 KPNA2 LAPTM5 LATS1 LCP1 LCP2 LEF1 LIMD2 LIPI LMLN LMOD2 LRRC8D LY96 LYPD6B MAFB MALT1 MAN1A1 MAP3K8 MARCHF1 MARCHF5 MARCO MAST3 MB MBP MED18 MED26 MFAP5 MFNG MFSD2B MGAT4A MGAT4D MGAT5B MGLL MICAL1 MISP MITD1 MMD MMP7 MOB1A MPEG1 MPP1 MTAP MTHFD1L MXI1 MYBL2 MYBPC1 MYC MYH7B MYL10 MYL3 MYO1F MYOM1 MYOM2 NAPG NCF1 NCF4 NECAP2 NFATC1 NFATC2 NFKBIA NHERF1 NIPSNAP3A NMI NPTX2 NRBP2 NRK NSA2 NT5C2 NUGGC NUP210 NUP98 OLFM4 ORAI1 ORC1 ORMDL3 OSTF1 OTUD1 P2RX7 P2RY6 P2RY8 PAK2 PARP8 PARVG PATL2 PCGF3 PDCD1LG2 PDE3B PDE7A PER3 PHTF2 PI15 PI16 PIANP PIK3AP1 PIK3CD PIK3R1 PIK3R5 PIK3R6 PLAC8 PLCG2 PLCXD1 PLCXD2 PLEKHA2 PLEKHO1 PLEKHO2 PLXNC1 PM20D2 PMAIP1 PML PPM1J PPWD1 PRCP PRKCB PRKCH PRKCQ PRKD3 PROKR2 PRPSAP2 PRR5 PSMD9 PSPH PSTPIP1 PSTPIP2 PTPN22 PTPN6 PTPN7 PTPRC RAB44 RAC2 RASA3 RASSF2 RASSF5 RBM38 RBP4 RCSD1 RELN RETREG3 RFESD RFTN1 RGS1 RGS14 RGS9 RGS9BP RHAG RHOG RHOH RIMS4 RIN3 RIPOR2 RIT1 RNF130 RNF208 RP2 RPL17 RPS23 RPS6 RPS6KA1 RRM2 RSAD2 RUBCNL RUMY1 RUNX1 RUNX3 S1PR1 S1PR4 SAMSN1 SASH3 SATB1 SBDS SCIN SELP SEMA3C SEMA4D SENP7 SENP8 SERPINC1 SGPL1 SH2B2 SH2B3 SH2D1A SH3BGRL3 SH3BP1 SHC4 SIAH2 SINHCAF SIX4 SKAP1 SLA2 SLAMF1 SLBP SLC24A4 SLC25A16 SLC25A37 SLC25A4 SLC25A42 SLC29A1 SLC2A9 SLC46A2 SLC46A3 SLC4A7 SLC7A3 SLC9A7 SLCO2B1 SLCO3A1 SLCO4C1 SMAD2 SMC2 SMPX SNAI2 SNAP47 SNX10 SOCS1 SOCS3 SOD3 SOX6 SPI1 SPIC SPP1 SPP2 SPRTN SREK1 ST3GAL5 ST6GAL1 STARD4 STAT4 STC2 STK17B STK38 SUN2 SYDE2 SYK SYNE1 SYNGR3 SYNM TAGAP TAP1 TAT TCF7 TF TGM4 THEMIS THEMIS2 THSD4 TIPE1 TLR2 TLR7 TMEM123 TMEM154 TMEM156 TMEM183A TMEM184B TMEM254 TMEM38A TMEM68 TNFAIP2 TNFAIP3 TNFAIP8 TNFRSF21 TNFRSF4 TNFSF13B TNIK TNIP2 TNNC1 TNNC2 TNNI1 TNNT3 TRAF1 TRAF3 TRAF3IP3 TRANK1 TRIM24 TTC33 TTYH3 TXK TXNDC9 UBASH3A UBASH3B USP18 USP48 VAV3 VCAM1 VCPIP1 VTN WBP4 WDFY4 WDR36 WIPF1 WIZ WNT11 ZAP70 ZBTB26 ZC3H12C ZC3H12D ZCCHC7 ZFAND2A ZNFX1 ZYX
